Paper: PMC6815936
Gene lists read by software from the paper's tables and supplementary files (Rummagene). Names were converted to human gene symbols, whatever the organism studied; row order is not kept.

Column: jpet.119.261099.nxml--Transporter
Caption: Three types of test systems were used—membrane-derived vesicles, conventional cell cultures, and transwell cultures (**Table 5**)  Drug transporter inhibitionP-gpBCRPBSEPMRP2OATP1B1OATP1B3OAT1OCT2OAT3NTCPMATE-1MATE-2
Genes (7): SLC22A8 SLC47A1 SLCO1B1 ABCG2 ABCB11 SLCO1B3 SLC10A1
